Paper: PMC9803490
Gene lists read by software from the paper's tables and supplementary files (Rummagene). Names were converted to human gene symbols, whatever the organism studied; row order is not kept.

Column: medi-101-e32389.nxml--Gene
Caption: were used as hub genes, we obtained a total of 34 hub targets (Table **1**)  Characteristics of the hub geneRELAAKT1PIK3R1STAT3PIK3CATP53RXRATNFNR3C1MAPK14NFKB1ESR1IL6NCOA1NFKBIASTAT1FOSMAPK8ARCD40NCOA2PPARGIL4NOS2CDKN1AMCL1PPARARXRBBCL2CASP8CXCL8MT-CO2CASP3TGFB1
Genes (34): AKT1, AR, BCL2, CASP3, CASP8, CD40, CDKN1A, CXCL8, ESR1, FOS, IL4, IL6, MAPK14, MAPK8, MCL1, MT-CO2, NCOA1, NCOA2, NFKB1, NFKBIA, NOS2, NR3C1, PIK3CA, PIK3R1, PPARA, PPARG, RELA, RXRA, RXRB, STAT1, STAT3, TGFB1, TNF, TP53
